Paper: PMC6433881
Source: Rummagene, which extracts columns of genes from supplementary tables. Genes are given as human symbols even where the study used another organism, and not in the table's order.

Column: Table_1.docx-4-Genes_from_yellow_module
Caption: were characterized with high gene significance and module membership, based on an intramodular analysis. **Supplementary Table 1**  Click here for additional data file
Genes (19): LRRC17, MRC2, SHROOM3, HOMER2, COL24A1, CD276, MMP2, COL6A1, CYS1, GLT8D2, COL5A2, C1QTNF6, RHBDL2, FAP, COL3A1, PRTFDC1, CERCAM, THY1, CLIC3

Column: Table_1.docx-4-Genes_from_brown_module
Caption: were characterized with high gene significance and module membership, based on an intramodular analysis. **Supplementary Table 1**  Click here for additional data file
Genes (17): LPL, MAOA, MLXIPL, MGST1, PLIN5, ALDH4A1, PDE3B, FZD4, CIDEA, LEP, SLC2A4, TRARG1, FABP4, ADH1B, LIPE, TMEM132C, ADIPOQ

Column: fphys-10-00275.nxml--Gene
Caption: Based on an absolute value of the geneModuleMembership > 0.9 and geneTraitSignificance > 0.**2**  Hub genes from the brown moduleTMEM132CMAOA1-MarFZD4LIPELPLTUSC5AQP7P3LEPPLIN5MLXIPLPDE3BCIDEAMGST1AQP7PLIN1AOC3CIDECPIRS2CEBPARSPO3ITGA7MESP1GPD1PLIN4PKP2TUBB3RNF157ADH1ACRYABMRAPPRKAR2BHCAR3CIDECMAOBCOL6A3SLC24A3TMEM200AFMO2G0S2SIK2PPEF1SLC2A4FABP4KLBDIRAS1ADH1BADH1CTWIST2TPST1OLFML2BALDH4A1GRPRARRES2LHX2PCK1LOC84856BOKADORA2BLRIG1ALPK2C10orf58GPT2TGFB3LZTS1MYO16MMDSDPRC3ADIPOQHEPACAMSLC7A10
Genes (68): HCAR3, FABP4, ITGA7, CIDEA, MESP1, LRIG1, TMEM200A, PDE3B, TWIST2, C3, MRAP, PLIN5, FMO2, SLC2A4, LEP, PCK1, PKP2, IRS2, PRKAR2B, AOC3, PRXL2A, DIRAS1, ADORA2B, MMD, ADH1A, LHX2, SLC24A3, OLFML2B, TGFB3, RARRES2, CAVIN2, SLC7A10, COL6A3, AQP7, PLIN1, FZD4, TMEM132C, PLIN4, ADH1B, KLB, BOK, LPL, LIPE, GPD1, MYO16, LZTS1, CEBPA, MLXIPL, ALDH4A1, SIK2, ADH1C, CIDEC, ALPK2, ADIPOQ, MAOB, GRP, TPST1, GPT2, CRYAB, PPEF1, MGST1, RSPO3, TRARG1, HEPACAM, TUBB3, MAOA, RNF157, G0S2
